Paper: PMC3617229
Gene lists read by software from the paper's tables and supplementary files (Rummagene). Names were converted to human gene symbols, whatever the organism studied; row order is not kept.

Column: pntd.0002144.pdf-0-Unnamed_0
Genes (7): TBX1, SERPINA1, FBN2, GCA, TSHZ1, TAT, GAA
